Paper: PMC12411631
Source: Rummagene, which extracts columns of genes from supplementary tables. Genes are given as human symbols even where the study used another organism, and not in the table's order.

Column: 12276_2025_1521_MOESM5_ESM.xlsx-GSE205853-Unnamed_1
Genes (6): CDKN2A, PARP14, CXCL10, IL6, NAMPT, CDKN1A
